Paper: PMC5390115 (part 7 of 38)
Source: Rummagene, which extracts columns of genes from supplementary tables. Genes are given as human symbols even where the study used another organism, and not in the table's order.

Column: mmc7.xlsx-DE_Lists-Unnamed_20
Genes (1467): ABCA2, ABCB9, ABCC5, ABCG1, ABI1, ABL2, ABLIM1, ABR, ABRACL, ACE, ACP5, ACSL1, ACSS1, ACTA2, ACTR2, ACVR2B, ACY1, ACYP2, ADA2, ADAM17, ADAM19, ADAMTS4, ADAMTS7, ADARB1, ADCY4, ADD3, ADGRG1, ADM, ADORA2A, AFAP1L1, AGO1, AGRN, AHNAK2, AHRR, AKAP11, AKAP13, AKR1B1, AKT1S1, AKT3, ALDH4A1, ALG10B, ALPK3, AMBRA1, AMDHD2, AMPD3, ANGPTL2, ANKDD1A, ANKH, ANKHD1, ANKRD10, ANKRD46, ANKRD55, ANO10, ANO8, ANPEP, ANTXR2, AP1S2, AP2A1, AP3M2, AP5B1, APBB3, APH1A, APLNR, APLP2, APOL3, APOL6, APOLD1, APP, ARAP1, ARAP3, ARHGAP20, ARHGAP27, ARHGAP28, ARHGAP31, ARHGAP32, ARHGAP45, ARHGEF12, ARHGEF17, ARHGEF2, ARHGEF3, ARHGEF6, ARID1A, ARID1B, ARID2, ARID5B, ARIH1, ARL15, ARL4C, ARMC5, ARMC9, ARMCX1, ARMCX5-GPRASP2, ARPC1B, ARRB1, ARSD, ASXL2, ATF7, ATF7IP, ATG13, ATOSA, ATP13A3, ATP1B3, ATP2B1, ATP2C1, ATP5MF-PTCD1, ATP6V0A1, ATP6V0C, ATP6V0E1, ATP6V1C1, ATP6V1G1, ATP8B3, ATRN, ATXN1, ATXN7L3B, B4GALT1, BAALC, BACC1, BACE1, BACE2, BAG1, BAHCC1, BAIAP2, BBC3, BBS12, BCAP31, BCAT1, BCKDK, BCL2, BCL2L11, BCL6B, BCL9L, BCLAF3, BDH2, BEX2, BEX3, BEX4, BICRAL, BIVM, BLTP3A, BMF, BMP1, BMP2, BMPR2, BNIP3L, BORCS6, BRI3, BRK1, BROX, BRWD3, BSG, BTG1, BTG2, BTN3A3, C14orf132, C1QTNF5, C1QTNF6, C1orf21, C21orf91, C8orf44-SGK3, C8orf82, CAB39, CAB39L, CACFD1, CALCOCO1, CALCRL, CAMLG, CAPN1, CAPN5, CAPZB, CARD6, CARD8, CASD1, CASKIN2, CASTOR1, CBARP, CBLB, CBX2, CCDC71L, CCDC85B, CCND1, CCNG2, CCNJL, CCNY, CCRL2, CCZ1B, CD200, CD276, CD40, CD63, CD81, CD82, CD83, CD93, CD99, CDC42EP4, CDC42EP5, CDC42SE2, CDK5, CDK9, CDKN1A, CDKN1B, CDKN1C, CDKN2B, CDS2, CEACAM1, CEACAM21, CELF2, CEMIP2, CENPS-CORT, CEP170B, CEP68, CERS2, CES2, CH25H, CHD3, CHD9, CHIC1, CHMP2A, CHMP3, CHMP4B, CHN2, CHST12, CHST15, CHST7, CHTF8, CIC, CLASP1, CLCF1, CLCN7, CLDN5, CLIP2, CLN3, CLSTN3, CMIP, CMTM3, CMTM7, CMTM8, CNKSR3, CNOT12, CNOT6L, CNP, CNST, COL18A1, COL4A2, COL5A2, COLGALT1, COMMD6, COQ8A, CORO7-PAM16, COTL1, CPD, CPNE2, CPNE8, CRACD, CRACR2B, CREBBP, CREBRF, CREM, CRHBP, CRK, CRTAP, CSDE1, CSF1, CSF2RB, CSNK1A1, CSNK1E, CSNK1G1, CSRNP1, CSTB, CTDSP2, CTHRC1, CTNND1, CTNS, CTSA, CTSD, CTTNBP2NL, CUEDC1, CUX1, CXCL12, CXCL16, CXCR4, CYB561, CYB561D1, CYB5D2, CYB5R3, CYBRD1, CYFIP2, CYP1A1, CYP27A1, CYRIA, CYSTM1, CYTH1, CYTH2, DAB2IP, DAGLA, DAPK1, DBN1, DBNDD1, DCAF12, DCAF6, DCHS1, DDIT4, DDIT4L, DDOST, DDR1, DDX54, DEAF1, DENND2B, DENND2D, DESI2, DGKZ, DGLUCY, DIAPH2, DIP2B, DIPK1B, DIXDC1, DLG1, DLGAP4, DMTN, DNAH1, DNMT3A, DOCK4, DOCK6, DOCK9, DOK4, DPY19L3, DPYSL2, DRAXIN, DSTYK, DUSP10, DUSP4, DUSP5, DYNC1H1, DYNC2H1, DYRK1B, DYSF, EDC3, EDEM1, EEF1G, EEF2, EEIG1, EFNB1, EGLN1, EGR1, EHD3, EHMT2, EIF2B2, EIF3E, EIF3L, EIF4B, EIF4EBP2, ELAVL2, ELF1, ELF4, ELK3, ELK4, ELN, ELOVL5, EMCN, ENDOD1, ENKUR, ENTPD7, EP300, EPAS1, EPHA4, EPHB1, EPHB4, EPHX1, EPN1, EPS8L2, ERBIN, ERC1, ERGIC3, ERV3-1, ESYT2, ETS1, ETS2, EVA1B, EVC2, EXD3, EXOC3L1, EXOC5, EXOC7, EXTL3, F11R, F2RL3, F3, FAM110A, FAM117B, FAM171A2, FAM171B, FAM174B, FAM234A, FAM53B, FARP1, FAS, FAT1, FAT4, FBXL12, FBXL14, FBXL20, FBXL7, FBXO28, FBXO31, FBXO33, FBXW11, FBXW5, FCGRT, FCHO2, FCN3, FDXR, FEM1C, FERMT3, FEZ1, FHIP1B, FHIP2A, FHL1, FHOD1, FKBP1A, FKBP9, FLCN, FLOT2, FLYWCH1, FMNL1, FMNL3, FMR1, FN1, FNBP1L, FNDC4, FNIP1, FOXC1, FOXD1, FOXF1, FOXJ3, FOXN3, FOXO1, FOXO3, FOXP4, FRAT1, FRMD4B, FRMD8, FRY, FSCN1, FTH1, FTL, FURIN, FXR1, G6PC3, G6PD, GAA, GAB1, GAB2, GABARAP, GABARAPL1, GABBR2, GADD45A, GALNS, GAS6, GASK1B, GATAD2B, GATD3, GBP2, GCNT2, GDF15, GDPD5, GET3, GFOD2, GGT5, GIGYF2, GIMAP6, GIPC3, GIT2, GLI3, GLMP, GLUD1, GM2A, GMFG, GMPR, GNAI2, GNAS, GNB2, GNG10, GNG2, GNPDA1, GNPTG, GNS, GPER1, GPR107, GPR143, GPR160, GPR161, GRAMD1A, GRAP, GRB10, GRINA, GRK5, GRN, GRPEL2, GSK3B, GSN, GSTO1, GTF2I, GYPC, H3-3A, H6PD, HAAO, HCFC1R1, HCN2, HDAC5, HDAC9, HDHD2, HEBP2, HECA, HECW2, HELZ, HELZ2, HERC1, HES2, HID1, HIF1AN, HIP1, HIPK1, HIPK2, HIPK3, HLA-A, HLA-C, HLA-E, HLA-F, HLA-G, HLX, HMG20A, HMGA2, HMOX1, HOMER3, HOMEZ, HS1BP3, HSD17B14, HSPA12B, HSPA1L, HSPG2, HTR2B, HTRA1, HTRA3, HTT, ICAM1, ID2, IDH1, IER2, IFI16, IFI27, IGF1R, IGF2R, IGFBP4, IGSF3, IKBKB, IL16, IL6ST, INF2, INKA2, INPP5A, INPPL1, INSR, INTS1, IP6K1, IQCJ-SCHIP1, IQSEC2, IRAK2, IRF2BP2, IRF6, ISG20, ISY1-RAB43, ITGA10, ITGA2, ITGB4, ITM2B, ITPKB, ITPRIP, ITPRIPL2, JAG1, JAG2, JAK1, JAM3, JCAD, JMY, JUNB, JUP, KALRN, KANK3, KAT5, KAT7, KATNIP, KCNMB4, KCNN2, KCNN3, KCTD10, KDELR1, KDM2A, KDM3A, KDM4A, KDM4B, KDM5A, KDM5B, KDM6B, KDM7A, KDR, KIAA0040, KIAA0513, KIAA0930, KIAA1614, KIAA1671, KIDINS220, KIF26A, KIF3B, KIF3C, KLF10, KLF11, KLF13, KLF4, KLF9, KLHDC8B, KLHL21, KLHL24, KLHL5, KMT2A, LACC1, LACTB, LAMP1, LAMP2, LAPTM4B, LAPTM5, LAYN, LBH, LCOR, LDB2, LDLRAD3, LFNG, LGALS3, LGALS8, LGALS9, LHFPL2, LIMCH1, LIMD2, LIMS1, LIN7B, LIPA, LMBR1, LMBR1L, LMBRD1, LMO2, LNX1, LONRF3, LPAR6, LPGAT1, LPP, LRFN3, LRFN4, LRP1, LRP10, LRP4, LRP5, LRRC1, LRRC23, LRRC32, LRRC4, LRRC43, LRRC8A, LTA4H, LTBP1, LTBP3, LTBR, LXN, LYN, LYPLA2, LYVE1, MACF1, MAF1, MAFG, MAML1, MAML3, MAN1A1, MAN1B1, MAN2B1, MAN2B2, MANSC1, MAP10, MAP1LC3B, MAP1S, MAP3K1, MAP3K11, MAPK3, MAPKBP1, MARCHF8, MARCKSL1, MARK4, MARVELD1, MAST4, MAX, MAZ, MBD6, MBNL1, MDFI, MDK, MDM2, MECP2, MED13, MED16, MEF2A, MEF2C, MEF2D, MEGF8, MEIS2, MEPCE, MET, MEX3A, MEX3B, MFGE8, MFNG, MFRP, MFSD1, MFSD6, MGAT1, MGAT4B, MGP, MGST3, MIB1, MIDEAS, MIDN, MIMS2, MINK1, MKRN1, MLLT6, MLXIP, MMP11, MMP14, MMP15, MMP2, MMRN2, MNT, MOSPD3, MRC2, MSX1, MTARC1, MTPN, MTSS1, MTURN, MUL1, MVB12A, MVP, MXD4, MXI1, MYADM, MYCBP2, MYCL, MYCN, MYCT1, MYD88, MYLK, MYO10, MYO18A, MYO1B, MYO1D, MYO1E, MYO6, MYO7A, MYOM2, NAA30, NAA60, NACA, NALF1, NAP1L1, NAPA, NATD1, NAV2, NBR1, NCOA1, NDRG1, NDRG4, NDST1, NEDD4L, NEDD9, NEK9, NEURL1B, NFATC1, NFIA, NFKB2, NFKBIA, NFKBIE, NFX1, NFYA, NHSL1, NID2, NINJ1, NIPAL2, NIPAL3, NLRP1, NNT, NOL3, NOL4L, NOP53, NOS3, NOTCH1, NOVA2, NPC2, NPR1, NQO1, NR2F2, NR3C1, NRCAM, NREP, NRIP1, NRP1, NRP2, NRROS, NSMF, NUCB1, NUMB, NXPE3, OAF, OAS2, OAZ3, OBSL1, ODAD3, OPTN, ORAI1, ORAI2, OS9, OSBP2, OSBPL10, OSBPL3, OSTF1, P4HA3, PABPC1, PACS1, PACS2, PALD1, PAN3, PANX2, PARD3B, PARS2, PARVA, PBX2, PBXIP1, PCBP1, PCDH1, PCDH10, PCDH12, PCDH17, PCDH19, PCDHB2, PCDHB7, PCDHGA10, PCDHGA11, PCDHGA12, PCDHGB5, PCDHGB7, PCGF2, PCGF3, PCMTD2, PCNX3, PDCD4, PDE2A, PDE4D, PDE8A, PDGFA, PECAM1, PEDS1, PELI2, PEPD, PEX26, PGAP1, PGAP6, PGD, PGF, PGLS, PGM2L1, PGPEP1, PHC1, PHC2, PHC3, PHF6, PHLDA3, PHLDB1, PIAS2, PICALM, PIEZO2, PIGT, PIK3IP1, PIK3R1, PIK3R3, PIM3, PINK1, PIP4K2A, PIP5K1C, PITPNA, PITPNM2, PKN1, PLA2G4C, PLAAT3, PLBD2, PLCD1, PLCD3, PLCG1, PLCL1, PLCL2, PLD2, PLEC, PLEK2, PLEKHA8, PLEKHG1, PLEKHG2, PLEKHG5, PLEKHH1, PLEKHM1, PLEKHM3, PLEKHO1, PLEKHO2, PLOD3, PLPP1, PLPP2, PLPP3, PLSCR3, PLTP, PLVAP, PLXNA1, PLXNB2, PLXND1, PMCH, PML, PNP, PNRC1, POLR1D, POLR2J3, POR, PPARA, PPM1H, PPP1R11, PPP1R14B, PPP1R2, PPP1R26, PRCP, PRDM1, PREX1, PRKAR1A, PRKCSH, PRKD2, PRKX, PROSER2, PRR3, PRR5L, PRRC2B, PRXL2A, PRXL2B, PSAP, PSEN2, PSKH1, PTBP3, PTCHD4, PTEN, PTGFRN, PTGR1, PTGS2, PTOV1, PTP4A1, PTPRA, PTPRG, PTPRK, PTPRM, PWWP2B, PYGB, R3HDM4, RAB13, RAB22A, RAB24, RAB29, RAB2A, RAB31, RAB34, RAB43, RAB5B, RAB7A, RABGAP1, RACK1, RAET1E, RAI1, RALA, RALGAPA2, RALGDS, RAMP2, RANBP10, RAP2B, RAPGEF1, RAPGEF2, RAPGEF4, RARG, RASA4, RASD1, RASGRF2, RASGRP3, RASIP1, RASSF2, RASSF3, RASSF4, RASSF8, RB1, RB1CC1, RBAK, RBCK1, RBFOX2, RBM15B, RBM24, RBM38, RCBTB1, RCBTB2, RCC2, RDX, REEP3, RELA, RELB, RENBP, RERE, REST, RETREG2, RETREG3, RGL1, RGS12, RHBDD1, RHBDF1, RHBDF2, RHOBTB1, RHOBTB3, RHOJ, RHOQ, RIMKLB, RIMOC1, RIN2, RIT1, RMND5A, RNASE1, RNASEK, RNF103, RNF11, RNF111, RNF122, RNF125, RNF141, RNF144A, RNF185, RNF19A, RNF213, RNF38, RNF44, RNMT, RPL12, RPL22, RPL23, RPL26, RPL31, RPP25, RPS12, RPS2, RPS27L, RPS6KA2, RPS6KA3, RRAGA, RRAGC, RREB1, RRM2B, RSF1, RTL6, RTL8A, RTN2, RYBP, S1PR4, SAP30L, SASH1, SAT1, SATB1, SBF2, SCAMP1, SCARB2, SCARF2, SCD5, SCNN1G, SCP2, SCPEP1, SDC3, SDCBP, SDHC, SEC61A1, SEL1L3, SELE, SELENON, SEMA4C, SEMA6A, SEPTIN9, SERINC2, SERINC3, SERINC5, SESN3, SESTD1, SFXN3, SGK1, SH2D3C, SH3D19, SH3PXD2A, SH3PXD2B, SH3RF3, SH3TC1, SHANK3, SHC2, SHC3, SHISA5, SHKBP1, SHROOM2, SHROOM4, SIDT2, SIK2, SIPA1L2, SIRPA, SKI, SLC12A2, SLC12A6, SLC15A4, SLC17A5, SLC18B1, SLC1A1, SLC20A2, SLC25A6, SLC26A2, SLC27A1, SLC27A3, SLC29A1, SLC2A3, SLC2A6, SLC2A9, SLC30A1, SLC35E2B, SLC35E4, SLC35H1, SLC38A9, SLC39A10, SLC39A11, SLC3A2, SLC44A1, SLC44A2, SLC48A1, SLC4A1, SLC6A6, SLC6A8, SLC7A11, SLFN5, SMAD1, SMAD3, SMAD4, SMAD6, SMAD7, SMAD9, SMARCE1, SMOX, SMPD1, SMURF1, SNAI1, SNAI2, SNAP29, SNED1, SNN, SNPH, SNRK, SNTB2, SNX29, SNX30, SNX9, SOCS3, SOCS6, SOCS7, SORBS1, SORT1, SOS2, SOX17, SOX18, SOX4, SOX7, SPAG9, SPATA12, SPATA18, SPATA7, SPG21, SPHK1, SPNS1, SPRED1, SPRED2, SPRY1, SPRY3, SPRY4, SPTAN1, SPTBN1, SPTBN2, SQSTM1, SREBF2, SSH1, SSH2, ST13, ST3GAL1, ST3GAL2, ST6GAL1, ST8SIA4, STAP2, STARD7, STARD8, STAT5A, STAT6, STC1, STING1, STK10, STK11, STK24, STS, STX3, STX4, SULT1C4, SVIL, SYF2, SYNE3, SYNM, SYT1, SZRD1, SZT2, TANC1, TANC2, TAOK1, TAOK2, TAP1, TAPBP, TBC1D12, TBC1D14, TBC1D15, TBC1D16, TBC1D17, TBC1D20, TBC1D22B, TBC1D2B, TBC1D30, TBC1D8, TBC1D9, TBCEL, TBL1X, TBL1XR1, TBX3, TBXA2R, TCEA3, TCF12, TCF4, TCIM, TCIRG1, TCN2, TCP11L2, TCTN3, TEF, TENT5A, TET3, TEX264, TFIP11, TGFB1, THRA, TIE1, TIMP2, TIPE3, TK2, TLE3, TLNRD1, TM9SF2, TM9SF3, TMBIM1, TMBIM4, TMBIM6, TMC6, TMCC3, TMEFF1, TMEM127, TMEM132A, TMEM140, TMEM150A, TMEM156, TMEM184B, TMEM192, TMEM204, TMEM205, TMEM219, TMEM250, TMEM255B, TMEM273, TMEM35A, TMEM63B, TMEM65, TMEM94, TMEM9B, TNFAIP1, TNFAIP2, TNFRSF14, TNFRSF1A, TNIP1, TNK2, TNKS, TNRC6B, TNRC6C, TOLLIP, TOM1, TOP1MT, TOR4A, TP53, TP53I11, TP53INP1, TP53INP2, TPGS1, TPP1, TPP2, TPRG1L, TRAF3IP2, TRAF4, TRAF6, TRAFD1, TRAK1, TRANK1, TRAPPC5, TRIB1, TRIM2, TRIM25, TRIM47, TRIM8, TRIO, TRPS1, TRPV1, TSC2, TSC22D1, TSC22D4, TSNARE1, TSPAN11, TSPAN13, TSPAN18, TTYH3, TULP4, TUT7, TXNIP, UAP1L1, UBAC2, UBALD2, UBE2F, UBE2H, UBE2J1, UBE2L6, UBE2R2, UBE2V1, UBE3B, UBE4A, UBE4B, UBN2, UBR4, UBTD2, UBXN1, UBXN6, UFC1, UHMK1, ULK1, UNC119B, UPRT, UQCRB, USP19, USP31, USP38, USP4, USP9X, VAC14, VANGL1, VAT1, VAV2, VAV3, VEGFB, VGLL4, VPS18, VPS26C, VPS37B, VPS41, VWA5A, VWCE, VWF, WASF2, WASL, WBP1L, WDR24, WDR26, WDR81, WDTC1, WFS1, WIPI2, WIZ, WNK1, WSCD1, WWTR1, XPC, XPR1, YES1, YIPF3, YTHDF3, ZBED6, ZBTB10, ZBTB16, ZBTB17, ZBTB37, ZBTB4, ZBTB44, ZBTB46, ZC3H10, ZC3H12C, ZC3HAV1, ZCCHC14, ZCCHC24, ZCCHC3, ZDHHC1, ZDHHC14, ZDHHC24, ZER1, ZFAND5, ZFHX3, ZFP36L1, ZFP36L2, ZFP90, ZFTA, ZFYVE1, ZHX2, ZKSCAN1, ZKSCAN8, ZMAT3, ZMIZ1, ZNF132, ZNF146, ZNF189, ZNF217, ZNF227, ZNF229, ZNF322, ZNF33A, ZNF358, ZNF425, ZNF436, ZNF462, ZNF467, ZNF469, ZNF510, ZNF564, ZNF581, ZNF618, ZNF629, ZNF664, ZNF671, ZNF672, ZNF697, ZNF704, ZNF710, ZNF770, ZNF792, ZNF800, ZNF805, ZNF84, ZNFX1, ZSCAN21, ZSWIM4, ZSWIM8

Column: mmc7.xlsx-DE_Lists-Unnamed_21
Genes (1573): AAAS, AACS, AARS1, ABCA5, ABCC4, ABCE1, ABCF2, ABHD10, ABITRAM, ACACA, ACAD11, ACADM, ACAT2, ACER3, ACO1, ACSL4, ACTL6A, ACYP1, ADAM23, ADAM9, ADAMTS18, ADAMTSL1, ADGRG6, ADK, ADPGK, ADSS2, AFG2A, AGA, AGER, AGPS, AHI1, AHSA1, AIMP2, AJUBA, AK2, AKTIP, ALCAM, ALDH18A1, ALDH1A2, ALDH1L2, ALDH6A1, ALG11, ALG8, ALS2CL, ALYREF, AMD1, AMOTL2, ANAPC5, ANGPT2, ANK3, ANKMY2, ANKRD1, ANKRD18B, ANKRD26, ANKRD36, ANKRD49, ANLN, ANXA1, ANXA3, ANXA7, APBA1, API5, APLN, APOBEC3B, ARCN1, ARF1, ARFRP1, ARHGAP10, ARHGAP11A, ARHGAP17, ARHGAP19, ARHGAP22, ARHGAP24, ARHGAP29, ARL1, ARL5A, ARL6IP1, ARMC1, ARPC5L, ARSJ, ARSK, ART4, ASB9, ASF1B, ASL, ASPH, ASPM, ATAD2, ATAD3B, ATAD5, ATF6, ATG12, ATG4A, ATP5F1B, ATPAF1, ATPAF2, ATR, AURKA, AURKB, AXL, AZIN1, B4GALT6, BAG2, BAIAP2L1, BANF1, BARD1, BBS4, BCAR1, BCCIP, BCL10, BEX5, BIRC5, BLM, BLZF1, BMAL1, BMAL2, BMP6, BMX, BNC1, BNC2, BOLA3, BORA, BRCA1, BRCA2, BRD8, BRIP1, BRIX1, BTG3, BTN2A1, BTN3A1, BUB1, BUB1B, BUB3, BUD13, BUD23, BZW1, C10orf88, C11orf58, C12orf75, C16orf95, C17orf75, C19orf33, C1GALT1, C1orf174, C1orf52, C21orf58, C2CD5, C4A, C5, C5orf34, C9orf40, CACNA2D1, CACYBP, CALD1, CALM2, CALU, CAND1, CAPN2, CAPN7, CARS1, CARS2, CASP10, CAV1, CAV2, CAVIN2, CBR3, CBS, CBX3, CCDC138, CCDC14, CCDC144A, CCDC15, CCDC150, CCDC171, CCDC18, CCDC50, CCDC59, CCDC80, CCDC82, CCDC88A, CCHCR1, CCN1, CCN2, CCNA2, CCNB1, CCNB2, CCNE2, CCNF, CCNH, CCP110, CCSAP, CCT2, CCT4, CCT5, CCT6A, CCT7, CCT8, CCZ1, CD151, CD163L1, CD302, CD44, CD59, CDC20, CDC25A, CDC25C, CDC27, CDC40, CDC42BPA, CDC45, CDC50A, CDC5L, CDC6, CDC7, CDCA2, CDCA3, CDCA4, CDCA5, CDCA7, CDCA7L, CDCA8, CDCP1, CDH11, CDH4, CDK1, CDK10, CDK2, CDK5RAP3, CDK7, CDKN2C, CDKN3, CDT1, CEBPZ, CENATAC, CENPA, CENPE, CENPF, CENPI, CENPK, CENPL, CENPN, CENPO, CENPP, CENPT, CENPU, CENPV, CENPW, CEP128, CEP162, CEP290, CEP295, CEP43, CEP44, CEP55, CEP57L1, CEP70, CEP72, CEP78, CEP85, CEP89, CEP95, CETN3, CFAP20, CGAS, CHAC2, CHAF1A, CHAF1B, CHCHD1, CHD1L, CHEK1, CHEK2, CHORDC1, CHRNB1, CHST10, CHTF18, CHUK, CIAPIN1, CIP2A, CISD1, CIT, CKAP2, CKAP2L, CKAP5, CKLF, CKS1B, CKS2, CLDN11, CLDND1, CLINT1, CLIP4, CLMN, CLPTM1L, CLSPN, CMC2, CMSS1, CNBP, CNTNAP3B, COA4, COG3, COL12A1, COL13A1, COL25A1, COL8A1, COPB2, COPS4, COPS5, COPS6, COPS7B, COPZ2, COQ2, COQ3, COQ6, CPAP, CPPED1, CRIM1, CRLF3, CRY1, CRYZ, CSE1L, CSRP1, CSRP2, CSTF3, CTNNAL1, CTPS1, CTSC, CTSZ, CTU2, CUL1, CUL2, CWC15, CWC22, CWF19L2, CXADR, CXCL2, CYB5B, CYB5D1, CYC1, CYCS, DAD1, DARS2, DAXX, DBF4, DBI, DCAF13, DCAF4, DCLRE1B, DCUN1D5, DDAH1, DDX1, DDX10, DDX11, DDX18, DDX21, DDX23, DDX39A, DDX39B, DDX47, DDX5, DDX52, DDX55, DEK, DEPDC1, DEPDC1B, DHCR24, DHFR, DHX15, DHX29, DIAPH3, DIPK2B, DIS3L, DISP1, DKC1, DKK1, DLAT, DLGAP5, DMD, DNA2, DNAH8, DNAJA3, DNAJB11, DNAJB14, DNAJB4, DNAJC10, DNAJC11, DNAJC17, DNAJC2, DNAJC3, DNAJC8, DNAJC9, DNASE1L1, DNM1L, DNMBP, DNMT1, DONSON, DPM1, DPY30, DPYD, DR1, DRC1, DSCC1, DSEL, DSN1, DTL, DTYMK, DUSP12, DUSP6, DUT, DYNC1I1, DYNC2I2, DYNLL1, E2F1, E2F2, E2F8, EAF2, EBNA1BP2, EBP, ECT2, EFEMP1, EFHD2, EHBP1, EHD4, EIF1AX, EIF2B1, EIF2B3, EIF2S1, EIF2S2, EIF4A3, EIF5, ELAC2, ELAPOR2, ELAVL1, ELOVL6, ELP3, EMC1, EMC2, EMC4, EMC7, EMC9, EME1, ENC1, ENO1, ENOPH1, ENOSF1, ENSA, ENTR1, EOLA1, EPB41L3, EPB41L5, EPRS1, ERAL1, ERC2, ERCC6, ERCC6L, ERI1, ERLIN1, ESCO2, ESPL1, ETF1, EXO1, EXOC6, EXOSC10, EXOSC2, EXOSC3, EXOSC8, EXOSC9, EXTL2, FABP4, FADS3, FAF1, FAH, FAM111A, FAM111B, FAM13B, FAM161A, FAM162A, FAM216A, FAM241A, FAM43A, FAM89A, FAN1, FANCA, FANCB, FANCD2, FANCG, FANCI, FANCM, FAR1, FARS2, FARSB, FASTKD2, FASTKD4, FBLN5, FBXO5, FDPS, FEN1, FER, FEZ2, FGF2, FGFR1OP2, FIGN, FIGNL1, FILIP1, FILIP1L, FIRRM, FKBP14, FKBP3, FLNB, FLRT3, FNDC3B, FOCAD, FOS, FOXM1, FOXRED1, FRMD5, FST, FSTL1, FSTL5, FUBP1, FXN, FYRD1, G2E3, GADD45GIP1, GALNT1, GALNT6, GART, GBA2, GBP3, GCNT1, GCSH, GEMIN2, GEMIN4, GEMIN5, GEMIN6, GEN1, GFM2, GGCX, GGH, GINS1, GINS2, GINS3, GINS4, GJA1, GJA4, GLCE, GLIPR1, GMFB, GMNN, GMPPB, GMPS, GNAI3, GNL3, GNPNAT1, GOLGA1, GOLGA8B, GOLM1, GPC5, GPHRA, GPN3, GPR180, GPRASP2, GPRC5A, GPSM2, GPX8, GSDMC, GSDMD, GSTCD, GTF2A2, GTF2H2, GTF2H2C, GTF2H2C_2, GTF3C5, GTPBP4, GTSE1, GXYLT1, H1-0, H2AX, H2AZ1, H2AZ2, HACD1, HACD3, HACL2, HARS1, HAT1, HAUS1, HAUS2, HAUS3, HAUS4, HAUS6, HAUS8, HAX1, HDAC1, HDAC2, HEATR1, HHIP, HIGD1A, HILPDA, HIRIP3, HJURP, HK2, HLTF, HMGB2, HMGN2, HMGN5, HMGXB4, HMMR, HNRNPC, HNRNPF, HOOK3, HOPX, HOXC6, HPF1, HPRT1, HRH1, HROB, HSD17B2, HSD17B4, HSD17B7, HSP90AA1, HSP90B1, HSPA5, HSPA9, HSPD1, HSPE1, HSPH1, HTR1B, HYI, HYOU1, HYPK, IARS1, IBTK, ICAM2, IDH3A, IDI1, IER3IP1, IFITM2, IFRD1, IFRD2, IFT80, IGF2BP3, IGFBP3, IGFBP6, IKBIP, IL12RB1, IL1RAP, IL33, IL33R, ILF2, ILKAP, IMMT, INCENP, ING5, INHBA, INPP5F, INSIG2, INTS10, INTS13, IPO5, IPO7, IQCB1, IQGAP3, ISOC1, ITGB1BP1, ITGB3BP, ITGB8, ITPR2, ITSN1, IWS1, JMJD6, JPT1, KATNBL1, KCNAB1, KCTD9, KDELR2, KIAA0586, KIF11, KIF14, KIF15, KIF18A, KIF18B, KIF20A, KIF20B, KIF21A, KIF22, KIF23, KIF24, KIF2C, KIF3A, KIF4A, KIFBP, KIFC1, KLF5, KLHDC1, KLHL4, KLRG1, KNL1, KNSTRN, KNTC1, KPNA2, KPNA4, KPNB1, KRR1, KRT18, KRT80, L3HYPDH, LAMA3, LAMP3, LARP1B, LARP7, LARS1, LDHA, LDHB, LDLR, LETM2, LIMA1, LIN54, LIN9, LMAN1, LMNB1, LOXL2, LPCAT1, LRP8, LRR1, LRRC17, LRRC20, LRRC37A, LRRC40, LRRC59, LRRCC1, LTV1, LUC7L, LUC7L2, MACF1, MAD2L1, MAGOH, MAGOHB, MAK16, MAMDC2, MANEA, MAOA, MAP1A, MAP2K6, MAPK14, MAPK6, MAPRE1, MARCHF4, MASTL, MBD4, MBNL2, MCAM, MCFD2, MCL1, MCM10, MCM2, MCM3, MCM4, MCM5, MCM6, MCM7, MCM8, MCMBP, MCRS1, MDH1, ME2, MEA1, MED6, MED8, MELK, MEOX2, MERTK, MESD, MEST, METAP2, METTL21A, METTL2B, METTL3, METTL6, METTL8, MFN1, MFSD2A, MGAT2, MGLL, MGST1, MICB, MIGA2, MIS12, MIS18BP1, MKI67, MKKS, MLKL, MLX, MMAB, MME, MMS22L, MNAT1, MNS1, MON1B, MORF4L2, MOV10L1, MPHOSPH6, MPHOSPH9, MPP4, MRAP2, MRE11, MRPL1, MRPL13, MRPL16, MRPL18, MRPL22, MRPL27, MRPL3, MRPL30, MRPL36, MRPL47, MRPL48, MRPL51, MRPL52, MRPL58, MRPS18C, MRPS22, MRPS25, MRPS34, MRPS35, MRPS6, MRPS7, MRPS9, MRS2, MRTO4, MSH2, MSH6, MSMP, MSRB3, MSTO1, MT1E, MT1M, MT1X, MT2A, MTAP, MTBP, MTDH, MTFR2, MTHFD1, MTHFD1L, MTHFD2, MTMR10, MTMR6, MTNAP1, MTPAP, MTRES1, MTREX, MTUS1, MVD, MVK, MXD3, MYBL1, MYBL2, MYCBP, MYDGF, MYEOV, MYL5, MYL9, MYO1C, MZT1, NAA15, NAA20, NAA50, NAE1, NAGK, NALCN, NAP1L2, NARS1, NBN, NCAPD3, NCAPG, NCAPG2, NCAPH, NCAPH2, NCBP1, NCEH1, NDC1, NDC80, NDEL1, NDUFA12, NDUFA8, NDUFAF2, NDUFB6, NDUFS1, NDUFS8, NDUFV2, NECTIN3, NEDD1, NEDD4, NEDD8, NEGR1, NEIL3, NEK2, NEK8, NEXN, NHP2, NIBAN2, NIF3L1, NIFK, NIP7, NKIRAS1, NLGN1, NMD3, NME1, NMT1, NOC3L, NOG, NOL10, NOL6, NOP14, NOP16, NPM1, NPM3, NR2F1, NRG1, NRG3, NRK, NSD2, NSFL1C, NSMCE4A, NSUN2, NT5DC3, NT5E, NUAK1, NUBP1, NUCB2, NUDC, NUDCD1, NUDT1, NUDT16L1, NUF2, NUP107, NUP155, NUP205, NUP35, NUP42, NUP43, NUP50, NUP54, NUP58, NUP88, NUP93, NUP98, NUS1, NUSAP1, NVL, OARD1, ODAD2, OGFOD1, OGFRL1, OIP5, ORC1, ORC5, ORC6, OSGEPL1, OTUD6B, P2RY2, PABIR2, PAICS, PALMD, PAM16, PANK4, PARP12, PARP2, PARP4, PARPBP, PAWR, PAXBP1, PBK, PCDHGB2, PCGF5, PCLAF, PCMT1, PCNA, PCNX4, PCSK1, PDCD1LG2, PDE4DIP, PDF, PDGFC, PDHB, PDIA3, PDIA6, PDP1, PDSS1, PEA15, PEG10, PEX3, PFKP, PFN1, PGAM1, PGBD3, PGK1, PGM2, PGM3, PGP, PHACTR2, PHETA2, PHF10, PHF19, PHGDH, PHKA1, PHLDB2, PI4K2B, PIF1, PIGA, PIGK, PIGQ, PILRB, PIMREG, PIN1, PINX1, PIP5K1A, PITPNB, PITRM1, PKM, PKMYT1, PKN2, PLAGL1, PLAT, PLAUR, PLCB4, PLEKHG4, PLIN3, PLIN5, PLK1, PLK4, PLOD2, PLRG1, PLSCR1, PLSCR4, PMM2, PMS1, PNISR, PNMA2, PNO1, PNPT1, PNRC2, POC1A, POFUT1, POGLUT3, POLA1, POLA2, POLD1, POLD3, POLE2, POLE3, POLQ, POLR1E, POLR1F, POLR2B, POLR2F, POLR3G, POLR3H, POLR3K, POP1, POP7, POSTN, PPA1, PPAT, PPIA, PPID, PPIE, PPIF, PPIH, PPIL1, PPIP5K1, PPM1B, PPP1CC, PPP2CA, PPP2CB, PPP4R1, PPWD1, PRC1, PRDX3, PRDX6, PREB, PRELID1, PRELID3A, PRELID3B, PRICKLE1, PRIM1, PRIM2, PRIMPOL, PRKAA1, PRKACB, PRKAG2, PRMT1, PRMT5, PRNP, PRPF19, PRPF4, PRPS1, PRPS2, PRR11, PRSS12, PRSS23, PRSS3, PRTFDC1, PRUNE2, PSAT1, PSIP1, PSMA4, PSMB6, PSMC1, PSMC2, PSMC3, PSMC3IP, PSMC6, PSMD11, PSMD14, PSMD7, PSMG1, PSRC1, PTGER4, PTGES3, PTGFR, PTPN1, PTPRF, PTRH2, PTTG1, PTTG1IP, PTX3, PUM3, PUS7, PUS7L, PVR, PWP1, PYCR1, PYGL, QDPR, QSOX2, RAB27A, RABGGTB, RACGAP1, RAD1, RAD17, RAD18, RAD21, RAD23B, RAD50, RAD51, RAD51AP1, RAD51C, RAD54L, RAI14, RALB, RALGPS2, RAN, RANBP1, RANGAP1, RASA2, RASL11A, RASSF1, RBBP7, RBFA, RBIS, RBL1, RBM17, RBM18, RBM25, RBM39, RBMX, RBMXL1, RBX1, RCN2, RCN3, RDH11, RDH13, RECQL, RECQL4, REEP4, RELN, RFC2, RFC3, RFC4, RFC5, RGPD5, RGS4, RGS7BP, RIC8A, RINT1, RIOK1, RLIG1, RMI1, RNASEH2A, RNF144B, RNF26, RNF34, RNF41, RNF6, RNF8, ROBO4, RPA1, RPA2, RPA3, RPAP3, RPE, RPF1, RPF2, RPGRIP1L, RPL36AL, RPL39L, RPN1, RPP14, RPRD1A, RPS6KA4, RRM1, RRM2, RRP1, RRP36, RSL1D1, RSPO3, RSRC1, RTTN, RUMY1, RUMY2, RUMY4, RUVBL1, RUVBL2, S1PR3, SACK1D, SAE1, SAMD4A, SAP30, SAPCD2, SAR1A, SASS6, SAXO6, SBDS, SCAPER, SCLT1, SCN8A, SDC2, SDK1, SEC23A, SEC23IP, SEC24D, SEC61G, SEH1L, SELENOI, SELENOK, SELENOS, SELENOT, SEMA3A, SEMA3D, SEPHS1, SEPTIN7, SERP1, SERTAD4, SFPQ, SFXN2, SGMS2, SGO1, SGO2, SH2B1, SHCBP1, SHISA3, SHMT1, SIVA1, SIX4, SKA1, SKA2, SKA3, SKP2, SLC16A1, SLC16A3, SLC1A4, SLC25A12, SLC25A19, SLC35A1, SLC38A5, SLC39A4, SLC39A7, SLC4A1AP, SLC5A6, SLC7A6OS, SLF2, SLFN11, SLIRP, SMC2, SMC3, SMC4, SMC5, SMC6, SMIM10, SMS, SMU1, SMURF2, SNCAIP, SND1, SNRNP25, SNRNP27, SNRNP40, SNRNP70, SNRPA, SNRPA1, SNRPB, SNRPD1, SNRPD3, SNRPE, SNRPG, SNX5, SORBS2, SPAG5, SPATS2L, SPC24, SPC25, SPDL1, SPIN4, SPRTN, SPTBN5, SRBD1, SREK1, SRM, SRP19, SRRT, SRSF1, SRSF10, SRSF11, SRSF2, SRSF3, SRSF5, SRSF6, SRSF7, SSBP2, SSR1, SSR3, STARD13, STC2, STEAP1, STEAP1B, STIL, STIP1, STK3, STRAP, STT3A, STT3B, STX18, STYK1, SUGP2, SUGT1, SULT1B1, SULT1E1, SUV39H1, SYDE1, SYNPO, TACC3, TAF13, TAF1B, TAGLN, TAGLN2, TAP2, TARS1, TASOR2, TBC1D31, TBC1D8B, TBCE, TBL3, TBP, TCAF2, TCERG1, TCF19, TCP1, TDG, TDP1, TEDC1, TEX15, TEX30, TFAM, TFDP1, TFPI2, TGDS, THBS1, THOC1, THOC2, THOP1, TIAL1, TIMELESS, TIMM17A, TIMM21, TIMM23, TIMM44, TIMM8B, TINAGL1, TJP2, TK1, TM2D2, TM7SF3, TMED3, TMED7-TICAM2, TMED9, TMEM106C, TMEM126B, TMEM138, TMEM14B, TMEM154, TMEM165, TMEM212, TMEM237, TMEM267, TMEM62, TMEM88, TMEM97, TMF1, TMPO, TMT1A, TMX1, TMX3, TNFRSF11A, TNFRSF12A, TNFSF15, TNFSF18, TNIK, TOMM40, TOMM5, TONSL, TOP2A, TOPBP1, TOR1AIP1, TPD52, TPD52L2, TPI1, TPM2, TPM3, TPMT, TPX2, TRA2B, TRAIP, TRAM2, TRAP1, TRAPPC4, TRIM28, TRIM59, TRIP13, TRMT1, TRMT6, TRMT61A, TROAP, TSEN15, TSFM, TSLIG3A, TSR1, TTC1, TTC27, TTC4, TTC9C, TTF2, TTK, TUBA1A, TUBA1B, TUBA1C, TUBA4A, TUBA8, TUBB, TUBB2A, TUBB4B, TUBB6, TUBD1, TUBG1, TXNDC11, TXNDC12, TXNDC15, TXNDC9, TXNRD1, TXNRD2, TYMS, TYSND1, TYW3, U2SURP, UAP1, UBA2, UBA5, UBAP1, UBE2C, UBE2N, UBE2S, UBE2T, UBXN2A, UBXN4, UCHL3, UCHL5, UFM1, UGGT2, UGP2, UHRF1, UHRF2, UIMC1, UMPS, URB2, UROD, USP1, USP10, USP16, USP18, USP44, USP48, USP53, UTP11, UTP14A, UTP20, UTP4, UTP6, VBP1, VCP, VDAC1, VDAC3, VEGFC, VKORC1L1, VLDLR, VPS29, VRK1, WARS1, WDFY4, WDHD1, WDR12, WDR43, WDR46, WDR5, WDR62, WDR73, WDR76, WDR90, WRAP53, WRN, WSB1, WWC2, XBP1, XIRP2, XPA, XPO1, XPO6, XPOT, XRCC2, XRCC4, XRCC6, YARS1, YEATS4, YRDC, YTHDC2, YWHAE, ZC3H15, ZC3H7A, ZCCHC17, ZCCHC8, ZCCHC9, ZDHHC13, ZDHHC6, ZFYVE16, ZGRF1, ZIK1, ZMYM1, ZMYND19, ZNF121, ZNF185, ZNF215, ZNF23, ZNF276, ZNF346, ZNF367, ZNF511, ZNF638, ZNF707, ZNF714, ZNF718, ZNF823, ZNG1F, ZRANB2, ZRANB3, ZWILCH, ZWINT

Column: mmc7.xlsx-DE_Lists-Unnamed_23
Genes (647): ABCE1, ABL2, ABRACL, ABRAXAS2, ACE, ACLY, ACSL4, ACSS1, ACTN4, ADAMTS7, ADD3, ADGRF5, ADGRL4, AFAP1L1, AGPS, AKAP7, AKT1, AMD1, AMOTL1, AMPD3, ANGPT2, ANKRD10, ANKRD40, ANO6, ANTXR1, ANTXR2, AP1S1, APBB2, APLNR, APOL4, ARHGAP18, ARHGAP21, ARHGAP24, ARHGAP27, ARHGAP28, ARHGAP31, ARHGAP45, ARHGEF12, ARHGEF3, ARL15, ARL17A, ARL4C, ARMCX5-GPRASP2, ARPC5, ARRB1, ASCC3, ASXL2, ATAD3A, ATP1B3, ATP6V1G1, ATXN7L3B, BAG5, BAHCC1, BANF1, BCAP31, BCAT1, BCL2L11, BDP1, BIRC5, BMP2, BMP2K, BMPR2, BMS1, BPGM, BRCC3, C14orf132, C19orf25, C21orf91, C4orf46, CAB39, CALCRL, CANX, CAP1, CAPRIN1, CBFB, CBLB, CBX2, CBX3, CCAR2, CCND1, CCNYL1, CD276, CD320, CD34, CD40, CD63, CD83, CD93, CDC27, CDC42EP1, CDC42EP5, CDC42SE1, CDK2AP1, CEP68, CERS1, CH25H, CIAO2B, CLASP1, CLASP2, CLTA, CMTM3, CNIH4, CNOT7, CNOT8, COBLL1, COL27A1, COLGALT1, COMMD8, COQ10B, CORO7-PAM16, CPNE2, CREBBP, CRHBP, CSK, CSNK1E, CSNK1G1, CTNNB1, CTTN, CXCR4, CYB561, CYB5R4, CYFIP2, CYTH1, DBNDD1, DBR1, DCAF12, DCHS1, DCUN1D5, DDI2, DDIT4L, DDX20, DDX21, DDX39A, DDX3X, DDX5, DDX52, DDX6, DENND2B, DEPP1, DGCR8, DGKZ, DHX33, DIAPH2, DLAT, DLC1, DLGAP5, DNAJC9, DOCK9, DPH3, DPH7, DPP3, DYNC1LI2, DYSF, DZANK1, EARS2, EDEM1, EHD3, EI24, EIF2B2, EIF4E, EIF4EBP2, EIF4G1, EIF4G2, EIF4H, EIF5, ELP1, ENC1, ENDOG, EPHA4, EPHX4, ERBIN, ESM1, ETS1, ETS2, EXOC1, EZH2, FAM221A, FAM53B, FAS, FAT4, FBXO28, FHL1, FHOD1, FKBP1A, FLOT1, FNBP1L, FOSL1, FOXD1, FOXJ3, FRMD4A, FSCN1, FUBP1, FUS, FYCO1, FYN, GAB1, GASK1B, GBE1, GFM1, GIMAP6, GJA1, GMFG, GNAS, GNB1, GNG2, GNPDA1, GPHRB, GPR160, GRAP, GRB10, GRB2, GRPEL2, GSK3B, GTF2IRD2, GTF3C4, GXYLT1, HCFC1, HDAC9, HEATR1, HECW2, HELZ, HIF1A, HIPK1, HLX, HMGA2, HNRNPA3, HNRNPD, HNRNPDL, HNRNPF, HNRNPH1, HNRNPH2, HNRNPK, HNRNPM, HOXB9, HOXD1, HSP90AA1, HSPE1, HSPH1, HTRA1, ICOSLG, IDH1, IFI16, IFI27, IFNAR1, IKBKB, ILF3, INKA2, INPP5A, INSIG1, INTS3, INTS9, IPO9, IQCJ-SCHIP1, IREB2, ITGA6, ITGAV, ITPKB, ITPRIPL2, JAK1, JAM3, JCAD, JOSD2, KANK1, KCNN2, KIAA0040, KIAA1549, KIAA1671, KIF20A, KITLG, KLF10, KLF13, KLHL5, KMT5A, KPNA6, KTI12, L3MBTL3, LAMA4, LARS1, LARS2, LDLR, LFNG, LMNA, LPAR6, LPGAT1, LRRC4, LRRFIP1, LTV1, LUC7L2, LUM, LUZP1, LYPLA2, M6PR, MACIR, MACO1, MAML3, MAP3K1, MAP3K11, MAP3K20, MAP4, MAP4K3, MAP4K4, MAP4K5, MAP7D2, MAPKBP1, MAST4, MBD1, MBNL1, MCM2, MCM3AP, MED1, MEF2C, MEF2D, MET, METTL16, MEX3A, MEX3B, MFSD1, MGA, MGST2, MIMS2, MKI67, MLEC, MLXIP, MMP10, MMP15, MRPL17, MRPL35, MRPS10, MSN, MTARC1, MTPN, MTR, MYCN, MYLK, MYO10, MYO1B, MYO1E, MYO6, N4BP3, NAA15, NAV3, NCAPD3, NCDN, NDST1, NECAP2, NEDD1, NEDD4L, NEDD9, NEURL1B, NHLRC1, NHLRC2, NID2, NIFK, NLK, NLN, NME1-NME2, NOL4L, NOM1, NPM3, NPTN, NRAS, NRGN, NRIP1, NRP1, NSUN2, NUDT15, NUFIP2, NUMB, NUP50, NUP98, NUS1, ODC1, OGFRL1, OPA1, OSBPL3, OTUD4, PALD1, PAQR3, PARP4, PASK, PCDH1, PCDH10, PCDH12, PCDH17, PCDHB7, PCDHGB7, PCNX3, PDCD11, PDE4B, PDE4D, PDE8A, PDGFA, PDGFB, PEAK1, PFKP, PGF, PHEX, PHLDB1, PIK3R1, PIM3, PITPNA, PITPNM2, PKIA, PLA2G4C, PLAT, PLCL2, PLEKHA1, PLEKHA8, PLEKHG1, PLEKHM3, PLEKHO1, PLS3, PLXNA1, PLXNA2, PM20D2, PMAIP1, PNP, POC1A, PODN, PODXL, POFUT3, POGK, POLR2K, PPM1H, PPP1R14B, PPP2R1B, PPRC1, PRDM1, PRDM15, PREX1, PRKX, PRPF3, PRR3, PRRC2B, PSMD1, PSMD10, PSMG3, PSTPIP2, PTBP3, PTP4A1, PTPRG, RAB31, RAB34, RAB35, RAB7A, RAI1, RALA, RANBP2, RANBP3, RANBP6, RAP1B, RAP2B, RAPGEF2, RASGRF2, RASGRP3, RASSF2, RASSF8, RAVER1, RB1, RBM38, RBMS1, RCBTB1, RCC2, RDX, REPIN1, REX1BD, RFWD3, RGCC, RGL1, RGMB, RHBDF2, RHOBTB1, RIC8B, RIMOC1, RIN2, RMND5A, RNF122, RNF19A, RNF220, ROCK1, ROCK2, RPL26L1, RPL6, RPS19BP1, RRM2B, RRS1, RSL1D1, RTN4, S100A11, S100A16, S100A6, SACS, SCLY, SCNN1G, SCRIB, SEC14L1, SEC61A1, SELE, SEMA6B, SEPTIN7, SERF1B, SET, SF3A1, SFPQ, SFXN1, SGK1, SGTB, SH2D3C, SH3PXD2B, SH3TC1, SHLD2, SHMT1, SHROOM3, SHROOM4, SIPA1L2, SIRPA, SIRT6, SLC12A2, SLC15A4, SLC30A1, SLC35G2, SLC39A10, SLC6A6, SLFN5, SMAD1, SMARCA5, SMARCD1, SMURF1, SNRPA1, SOS2, SOX17, SOX18, SP2, SPAG1, SPATC1L, SPDL1, SPEN, SPRED2, SPRY1, SPRY4, SPTBN2, SREBF2, SRFBP1, SRM, SRSF7, SSB, ST3GAL1, ST8SIA4, STING1, STK10, STMN1, STS, SULF2, SULT1C4, SVIL, SYNCRIP, SYNE3, SYNM, SYT1, TAF2, TAF5, TAF7L, TARDBP, TBC1D20, TBC1D2B, TCF4, TCTA, TFIP11, THSD1, TIA1, TICAM2, TIGAR, TJP1, TM4SF18, TMEM156, TMEM175, TMEM204, TMEM250, TMEM273, TMEM63B, TMSB4X, TNFAIP1, TNFRSF10A, TNFSF4, TOMM34, TOX2, TP53I11, TPM3, TPP2, TRA2A, TRAF4, TRAF6, TRAK1, TRAK2, TRAPPC6B, TRIAP1, TRIM2, TRIP11, TSPAN13, TSPAN18, TSR1, TTYH3, TUBA1C, TUBB6, UBE2J1, UBE2K, UBE2V1, UBE3B, UHMK1, UQCC4, USP22, USP38, USP9Y, VASH1, VCP, VPS26C, VPS33A, VPS37B, WASHC5, WDR4, WDR77, WTAP, YTHDF3, YWHAG, YWHAZ, ZBTB37, ZC3HAV1, ZCCHC14, ZFAND5, ZFP82, ZKSCAN4, ZNF22, ZNF281, ZNF286A, ZNF343, ZNF491, ZNF587B, ZNF618, ZNF664, ZNF670, ZNF677, ZNF704, ZNF76, ZNF813, ZNF816, ZNF845, ZYG11B
